Paper: PMC8856524
Gene lists read by software from the paper's tables and supplementary files (Rummagene). Names were converted to human gene symbols, whatever the organism studied; row order is not kept.

Column: pcbi.1009720.s011.xlsx-Sheet1-Ensmebl_ID; pcbi.1009720.s011.xlsx-Sheet1-Symbol
Caption: **S2 Table**  Undefined VIPs with very high probabilities indicating their directionality in the HIV-1-host molecular interactions.(XLSX)  Click here for additional data file
Genes (179): ABCA5, ACBD3, ACIN1, AKAP9, AKIP1, ANGPTL2, ANKRD13A, AP1M1, ATP5F1A, ATRAID, AURKA, BACH2, CARM1, CARMIL2, CASC3, CCAR2, CCDC47, CDC5L, CDC6, CDK8, CDT1, CHD3, CHID1, CHRNA1, CHRNB2, CIAO1, CLDN10, COPS2, CPSF3, CREB3, CST3, CSTF3, CTDP1, CTHRC1, CTSW, CYB5B, DCAF16, DDX49, DDX56, DHX36, DMBT1, DNAJB6, DOHH, DPY19L1, DSP, EDEM3, EHD4, EIF2A, EIF3G, ELANE, ELOB, EML3, ENPP2, EP400, ERCC1, EVL, EXOSC1, EXOSC7, FAU, FETUB, FGFBP1, FLAD1, GEMIN6, GPATCH4, GPM6A, GPN1, GRM1, GTF2I, GUCY1A2, GUCY1B1, H2AB3, H2BC1, HAT1, HERC2, HEXB, HEXD, HPS6, HSD17B4, HTT, HUWE1, IGFBP4, IL16, IL9R, ITGAX, ITM2B, KCNMB3, KCNMB4, KIF1B, KIF22, KIFAP3, KMT2A, LIMA1, LIMK1, MAG, MAL, MAP1B, MAP3K11, MAP4, MCM6, MCM7, MDFIC, MLLT3, MRC2, MSH2, MTHFD1L, MTHFD2, MVB12A, NBN, NEMP1, NIPBL, NPC2, NUMA1, NUP98, PBXIP1, PCK1, PDE4B, PDIA6, PKP4, PLD3, PLSCR1, POLR2A, PREB, PRG3, PRG4, PRPF31, PRPF6, PTAFR, PTK2, PTPRB, RAB5IF, RBBP6, RFPL3, RIT1, RNF126, RNF213, RPL37A, RPL7, RRM2, RTN3, RTRAF, SETD7, SETDB2, SF1, SFTPA1, SFTPD, SGPL1, SIGLEC7, SLC7A5, SLFN5, SND1, SNRPC, SNRPE, SNW1, SRBD1, STIP1, TAB3, TAF6, TAF7, TARS1, TBC1D15, TBL1XR1, TGFBR3, TMED9, TMEM131L, TNC, TRIM11, TRIM28, TRIP13, TRPC1, TSLIG3A, UBL4A, ULK4, UNC45A, USP11, VPS37A, VTI1A, WDR36, ZBTB7A, ZGPAT

Column: pcbi.1009720.s012.xlsx-Sheet1-Ensmebl_ID; pcbi.1009720.s012.xlsx-Sheet1-Symbol
Caption: **S3 Table**  Non-VIPs with high prediction scores (>0.95) generated by PreVIP-441 and PreVIP-193.(XLSX)  Click here for additional data file
Genes (27): ADGRE5, ATG5, CALCOCO2, CAND1, CRK, CYFIP1, DERL1, ERBB3, FGB, INPPL1, IRAK4, MLH1, MVP, NCSTN, PYCARD, RBCK1, RPL10A, RPS14, RPS15A, S100A8, SNAP23, SNCA, SRPRA, STK25, TAB1, TERF2, USP14
